Paper: PMC12790726 (part 3 of 5)
Gene lists read by software from the paper's tables and supplementary files (Rummagene). Names were converted to human gene symbols, whatever the organism studied; row order is not kept.

Column: mmc5.xlsx-Sheet1-Unnamed_7
Genes (2290): FANCC, ACSS2, RIGI, HACD4, FABP7, NSD2, ZDHHC18, H4C3, SH3BGRL2, PHKB, GTF2H2C, TLNRD1, ATAD2, TIFA, BBOF1, PPA1, GALNT6, RHOF, TRIAP1, DLX4, CBR1, ADCY10, NEIL3, WDR31, SHROOM1, NOXO1, MANBA, CAPS, FGFR2, FERMT1, CIMIP5, MAN2B2, OLFML1, PBK, DDX11, STS, HAUS8, KIF3A, LCP1, NANOS1, TEAD4, SLC25A45, UGT1A1, EPS8L2, C19orf33, CEP55, FBXO4, LY6G6C, SLC25A30, FAIM, AMOTL2, ZPBP, ARHGEF3, RAB19, ARHGDIB, NKX3-1, GAMT, GINS1, ARPC1B, BMP7, FYB2, HSF2BP, RPUSD3, SLC25A32, SLFN12, QPCT, TMEM131, H4C16, H1-1, SPTBN1, DHX16, TMEM52B, TEDC1, B3GALT9, MCUB, H2AC19, SLC9A8, SHD, ZNF362, LYPD6B, FLNB, ESPL1, LLGL2, FYTTD1, CYRIB, PEDS1, LRCH4, C1orf74, CNGB1, ST6GALNAC2, GCNT7, BTG4, H4C2, ARRB2, C1GALT1C1L, PDLIM5, TMEM138, NQO1, RAB5C, AQP3, TRPV3, RHEX, ZSCAN25, C3orf49, TACC1, DYNLRB1, COMMD1, MTLN, H2AC14, POLD2, MVK, SGK3, NME6, PON3, H3C2, IL5RA, NR2C2AP, PCYT1A, ARHGEF35, STK10, KDM5D, PALLD, HYI, MYO1B, BCO1, PFDN1, ABCC11, JAGN1, COQ7, CDCA7, RPS6KA3, PLEKHG4B, MDM2, SLC39A8, TRERF1, SLC12A3, FGF1, ANKRD31, ARL15, ART4, KRT14, NUBP1, LIPT2, CCDC88C, EDDM13, KRT17, ACKR2, SPMIP2, NUAK2, E2F7, MYCT1, BRI3BP, KIFC3, LIMK2, FIZ1, ARHGAP10, SLC7A5, TTC12, GARIN1B, ABCA4, COL9A2, GJA5, NSUN3, CINP, SFR1, ENDOD1, TEX2, PLEK2, CCDC51, PIGW, MICAL3, SORBS3, ZNF777, TIPIN, SERPINB7, MAGEB2, TMEM245, GCSH, DYNLRB2, POLM, NFIL3, MAL2, C1orf210, TMPRSS12, CKAP2L, VPS37C, HOXC10, ECHDC3, HAVCR1, NCR1, NLRP1, MLH1, SLC44A3, OXTR, COMMD7, GPRC5D, HMGCS1, LDHA, ACAT2, CYP7B1, MOGAT1, RTKN, UCHL5, CHMP3, LCMT2, HIF1A, CPNE8, CCBE1, H2AC15, STYK1, USP1, ZNF576, FITM2, LHX4, JSRP1, TAF11, C1GALT1C1, AP5S1, TMEM191B, TEX264, RPP38, RCCD1, TMSB4Y, EAF2, CBLC, FGFRL1, PRR11, MYL9, STAG3, COX7B2, CYB5R1, MED8, NLRP7, TMC5, RHOD, SLC46A1, MARCHF9, MKI67, IFNGR1, ZSWIM7, NEDD4, ANTKMT, POLD3, PDCD1LG2, WDR5B, SENP7, F2RL1, RIBC2, ADAMTSL4, NEK6, ERICH6B, SLC27A6, ACER3, HECW2, RANGAP1, TBL2, FDFT1, FAM217B, SH3GL1, TESK1, TMPPE, PRR14, CDH1, ADPRS, PERP, TMEM106C, GNG10, GDA, S100Z, HSPG2, TACC3, TIGD5, ASB18, SLC47A2, RBBP8NL, DACT3, ACOT4, ACTR6, C11orf42, PSG8, EPHA4, DSTN, GABRR2, CDC42, C3orf52, WBP1L, SYNGR1, TEX9, SYNJ2, COIL, THAP7, MAPK13, SECTM1, TMT1A, TROAP, IFNL1, EPS8, FOS, ELOVL6, NACC2, PEX11A, OSBPL3, ENPEP, ROR2, RNF26, METAP1D, XG, RRP8, ZNF33B, STK32C, HSD17B11, FOXK1, SFI1, TTC23L, JCAD, CISD2, RNH1, EHD4, SH3RF2, STARD13, CDC25B, STARD10, DUSP19, CRACR2B, TASOR2, SLC16A4, PTMA, PRC1, JRKL, CAPN1, CSAG1, SPR, ADCY3, RBFA, C1QTNF6, FAM162B, ELOVL1, ARMC7, CEP131, CPNE7, LYSMD2, MAGEA3, RPS4Y1, PRXL2C, TSPAN4, MRPS5, ATP11B, INAVA, TPM4, TSPYL5, MIGA1, RNF166, LRCH1, CDX1, COTL1, DHRS1, DMXL2, METTL14, PTPN18, OR51I2, AGPAT3, NACAD, WDSUB1, ENTPD4, RBM14, TYMS, CDCA5, FBXO48, EXO1, LETM1, TGOLN2, CCDC14, SHCBP1, CLEC19A, RAB31, M6PR, S100A4, CALD1, PRTN3, KLC2, RBL1, KRT19, KRT71, SETD3, HBQ1, ARHGAP44, FLOT2, H2AC12, CLBA1, VOPP1, PPP3CC, MIDEAS, FRMD4B, PTPN3, SH3GL3, SLC18A3, EFHB, CHCT1, KIF24, DTX4, MCMBP, TPD52L2, CCDC167, SAFB2, NT5DC3, CDKN1A, NR2F2, KCTD20, MTUS2, HID1, CCNY, CHCHD5, MTMR6, CERCAM, USP9Y, RNASEL, SHISA4, EBAG9, NDC80, NFIC, PLEKHN1, ZBTB38, RHBG, PXYLP1, SOWAHA, PPP1R2, ADIRF, PTCRA, OSBPL5, PICK1, ANO6, TRIP4, MSH5, SCD, MMRN2, RASGRF1, CYB561A3, ZC2HC1A, ARHGAP40, MAGEA10, ARHGEF17, VEGFB, ATF7IP2, TNFRSF19, TRIP10, TUBB4B, MGAT3, EBNA1BP2, PIGS, ITGB4, C1QBP, C10orf53, CMTM8, TRMO, LTC4S, MOK, ANXA6, SNX24, ARHGEF5, DAW1, S100A10, LMO7, LAMP2, EHBP1L1, H2AC20, CACNG4, ANXA9, RBPMS, MTG2, KIF11, KREMEN2, SMC4, CLU, LRP2, STON2, MST1R, FAM174C, SCLT1, RASSF8, C9orf152, C6orf132, MISP, PIWIL4, EGLN3, OMD, KRT8, NOCT, NFKB1, MAGEA12, BNIP1, IGSF9, ZNF367, RRM1, PPM1G, TMEM109, TMEM62, BCS1L, SPDYE2, RNF141, BAG3, RASA2, DGKA, HES4, CSRNP1, ALG9, NUP62, THADA, GALNT11, SPRYD7, C6orf141, FABP5, TMPRSS13, SFMBT1, CUEDC1, ATP8B1, CENPO, APBB1, LIPI, SLC35A4, HSPA4L, IL21R, KIF23, TLCD4, FAM81A, XRRA1, NRG4, GPR4, BICDL1, IRS1, MESP1, ECHDC2, POLR3B, LMF2, ANXA8L1, WDR77, BARX2, CYB561, DGKD, ARMCX6, UNC13C, COX8C, CFL2, SH2D3A, CTAGE1, CDA, ZNF83, ZNF511, IFITM3, ANXA1, ANXA8, RAB1B, PDE4D, ALG14, PGM1, GK5, CEP164, LRTM1, DZIP1L, WFDC2, INF2, FBLN2, SKAP2, SLC38A1, AARS1, RCC1, TTC7A, MAPDA, PTPRE, ADISSP, ASIC1, DLG2, PCDHA12, ITPRIPL1, SLC25A40, TP53BP2, PPP2R5A, TMEM171, PHLDA1, VIT, PRICKLE3, ARL6IP4, CFAP107, DOP1B, IRF6, TMEM54, KRT15, ECT2L, MICOS13, G6PD, TAF3, H4C13, ENC1, HASPIN, PLD5, NCOA6, SLPI, NAA40, TCP11L1, CCNF, LY6K, ADK, USP27X, MICALL1, ERMAP, MMAB, TGFBR3, CAST, VDAC3, BCAP29, PRSS8, LIMS2, PPL, F3, AMN, ENTREP3, BCL2L1, ST3GAL6, TSLIG3C, CSF1R, MMP19, FXYD4, SNX2, CALM2, FERRY3, CREB3L3, ALDH1A2, BANK1, GJB3, PIGX, SLCO2A1, STX3, RSAD2, CCP110, MINDY2, CD151, HYDIN, PCMT1, CMBL, PRR23A, STXBP6, SPATA12, RBM45, PXT1, HPDL, PUS7L, TENM3, RIPK4, FUT1, PSG7, WLS, ACTB, LAMA1, NAA11, RARRES1, XIRP1, XPNPEP1, GYS1, PITRM1, CLEC20A, PPP4R1, PEG10, ITGB1BP1, CCDC85C, KCNV1, NDUFAF6, ARHGEF39, BMP5, CARD10, CRTAP, SULF2, TBXA2R, ETHE1, ADAMTSL5, MYO7A, COX20, NDUFAF8, UTY, RPE65, MYO1C, MRPL33, MAGEB16, MRPS35, MFN1, ARHGAP28, SGO1, SMYD2, PMM2, CSK, ALDH3B1, TSPAN14, ASAH1, UCP2, GSTK1, SIK3, HNRNPAB, DDA1, CDR2L, CCDC187, CTNND1, SNRPE, CLDN11, APOLD1, UCHL3, OR5P2, TBC1D10B, EBP, ADGRE5, ANKRD54, NUBPL, NPPA, MAGEA8, MFAP5, SH3KBP1, INCENP, AP1S3, DEK, PUSL1, MVD, RAG1, RAD23B, B3GNT3, MUC22, ZC3H3, ALG10B, NIM1K, TNNT2, RIC8A, PA2G4, GRB10, OTUB1, ICMT, ADAM15, ACSL3, IQGAP1, MYL12B, ARPC5, STAG1, WNT10A, POTEH, MROH6, DARS2, AADACL3, LYRM1, POFUT1, CSRP1, MCMDC2, OXSR1, IFT25, LPAR1, NRN1L, PKP3, CAVIN3, C17orf78, PRSS55, KREMEN1, CENPI, PCSK6, SHOC1, DIPK1A, TAGLN2, HOXB2, ATMIN, IDH2, AURKA, H2BC14, TNFRSF21, ANKRD24, ZNF410, NHSL3, KIF18B, PARVA, POTEI, MYH10, RCAN3, H3C11, PEA15, SOX30, PLGRKT, TXLNA, RTKN2, IQGAP3, POTEM, DDHD2, TEX26, CDS1, TUBA1C, ATF5, ARHGDIA, COL12A1, ASXL1, FAM161B, LSM3, RAB20, HERC6, LMNA, ABHD14B, CLDN2, KLF8, TMC1, ASAP1, UBL3, NLRP2, PIP4P2, PIK3R1, LMNB2, DNAJC21, CCDC57, ANGPTL5, P2RY2, C2CD2, SMTNL2, TNK1, C2CD3, TJP1, AGRN, HRCT1, RAD52, HSBP1L1, STK17A, PCLAF, FSTL1, B2M, TTPAL, IL6, POP5, FAT2, TMEM254, APLP2, SNX12, RPL36A-HNRNPH2, MBOAT2, CSF2RA, ST14, ADCK5, ARL6IP5, GAS2L1, SLC10A7, XRCC4, SOAT1, MYH15, PTS, MSX1, TLR7, DCTD, CCL28, FOSB, ABCC2, CLIC5, SPMIP9, GREB1L, MAP7D2, PLAC9, LIMD1, H3C3, H3C10, NEK8, PKN3, ITSN2, WNT7A, PHEX, B3GNT2, H2AC21, MRI1, HMMR, PSMG1, CTPS1, ERI2, BBS5, CENPB, PSTPIP2, SKA2, FUT3, AMOT, RAD51C, EDNRB, DIAPH1, PRRG4, ZHX3, TMEM120A, HSD3B1, ITGBL1, ARHGAP29, DNAI7, TNS4, RRAS, RGS3, SUMO3, RBP7, MTO1, IQCN, ZBTB7C, PRPS2, PIWIL3, SPDYE1, SPATA18, CEP126, ITPRIPL2, SCARA3, H4C6, ANO9, TCIRG1, MYL11, LYRM2, RAB25, GMNN, HSH2D, ERCC6, TIRAP, ARPC2, RGS16, C8orf82, UBE2J1, ITGA2, S100A16, TRIO, SNX29, VWA1, SH3YL1, PNPLA2, RNF43, PTK2B, MAP1LC3C, SLC12A2, U2AF1, CHLSN, ATP5F1E, GTF2A2, DYNLT1, ANLN, OLR1, KCNMB3, ASCL2, H4C12, NDUFAF3, CCNE2, PACSIN3, CLPB, STPG4, CCDC82, GPATCH11, ENKUR, ZC3H12C, ERCC6L, GSS, TUSC1, RGS10, MPZL1, POLR2J2, ARHGAP8, BCL7B, ELOVL5, EPN3, PLD1, SPIN4, LPAR5, JOSD2, EME1, ABHD11, PTCHD4, FOLR1, PLS3, E2F2, MYO18A, PROSER2, USP24, CLSPN, MAGI3, CELA1, PDE4DIP, RAI1, DRC12, FIGN, GPR37, ALOX5, LRP10, CERS4, H2AC8, RACGAP1, DNAJC9, DRC4, CKAP2, OMG, LRRFIP1, INVS, FREM2, RFK, STUB1, SRM, MOB3B, TIMD4, KRT18, TIMP4, MZT2A, CALML5, ARHGAP11A, AKAP5, FARSB, PDGFB, PRTG, CPVL, PRSS21, TMUB1, PEAR1, HBG2, NT5C2, ZNF850, LZIC, POLR3H, IGFL2, HLCS, MTERF1, IFI30, HRAS, SCAMP2, MDC1, FOXD2, EHBP1, SEPTIN14, POGLUT3, HIC2, SRL, GRHL2, CDCP1, SNX5, CENPQ, UGT1A4, CAB39L, MRPL58, KIF4A, DDX3Y, CBS, FZD6, PDGFRL, CSTA, RNPEP, PRSS38, VWA3B, SCD5, PEBP4, CRACDL, SKP2, FAM107B, SPDL1, SHCBP1L, ZFYVE21, LAMC2, NCOA7, TPX2, FPGT, CCNB1, SMAP2, SRR, APOBEC3G, CRIM1, BIN1, RNPEPL1, GNG11, INA, AMZ1, KLK6, RIC1, H1-3, GCLC, DSC3, H2BC13, SVIL, MXRA7, YAP1, PRKAA2, CMYA5, CARD6, LRRTM3, POLE3, UBAC1, UNC5C, ZC3H4, LYPD6, CLSTN1, SOWAHC, CHCHD10, DUT, TCEAL8, TIAM1, CFAP418, CAP1, MBP, USP47, M1AP, SLC22A5, ZNF774, SLC66A3, TRAPPC9, DEMA1, BEND6, YBX3, SSH3, ANKRD2, MAPK8IP2, TENT5D, TMEM125, SCRN1, BASP1, LASP1, PLAC8, DYNC1LI1, TPM3, CD302, CGN, VTCN1, NMI, SLC1A4, CFAP45, SEPTIN7, CORO1A, PTCHD1, HINT1, H2BC3, SYDE2, LPP, CTSV, SLC7A4, WNT4, TTK, KIF2C, CITED4, DAB2, RHPN2, EDA2R, CCNI2, MAP2K2, MORC1, ADAM9, TCHP, TBX4, PLS1, CST6, RTL8B, TNF, USP6NL, TMEM14A, PIR, PPP1R9B, ACSM6, TLX3, MCTP2, PHTF2, OGFR, PPP1R3D, NME1, ASAP2, NAAA, FIGNL1, DYNC2I2, EHD2, SPMIP11, TJP2, TBC1D32, EEF1AKMT1, KNL1, AP1M2, SFXN1, TRMT10A, HOATZ, S100A3, FOXJ2, PKP2, HSD17B12, IL7, LRRK1, RNF217, HERPUD2, GBX2, NUDT15, DLC1, BCAM, CAGE1, ZC3HAV1L, POMZP3, CDK6, PAF1, POLE, SEMA6A, ELP5, RAB36, MAVS, TSKS, HMGB1, IQCE, CDH24, DCTN1, MPPE1, CARHSP1, MOCS2, NPPB, GOLGA8B, MGST3, FAF1, MAML2, DENND6A, CARMIL1, MED31, BTBD10, SEMA5A, ABCD3, CROT, KCNJ15, SUGCT, SLC39A11, PLAGL1, S100A11, DAP3, CYSTM1, FAM24B, SLC2A3, THRB, MRTO4, PFKP, IFT46, TUBB6, SIGLEC5, PDE6A, ASB8, CRYZ, TONSL, MATCAP2, SNX18, C3orf62, P2RY6, SLC26A8, GATA3, MYO1D, CC2D2B, PPT1, GRWD1, APBB2, C6orf89, AP4E1, PRRG1, RBM47, PIP5K1B, GOLGA1, SUN2, BSPRY, ABCB9, IFT88, KPNB1, FAM151B, KLC3, TPM1, SLC28A1, ALAD, TWSG1, C12orf43, CHN2, AKAP12, ZNF385A, CDCA4, GCOM1, LGALS3, SKA1, QNG1, LAMP3, DBNDD1, TOMM34, TSPAN1, WWC3, BMAL1, TCEA3, CRYBG2, BNC1, ARHGAP11B, LRRC74B, TLE4, JTB, SCCPDH, KIFC1, IL18, RIMBP2, SLC2A4RG, COMMD8, CA12, RNF144A, ALDH1A1, FBN2, FZD5, CIDEC, SLC35A3, RPS6KA4, CDCA2, CRABP2, GPRC5A, DAG1, ANKRD6, CFD, CTNNAL1, ANKRD52, SRGAP2, ZMAT3, HOXA1, SLC7A7, CENPE, FHL2, MGLL, PPP2R3A, ASPN, FLNA, PXMP2, CEP128, GAB1, C21orf58, PTAFR, NKD2, ZNF703, KNSTRN, CXCL16, TASP1, RHOBTB2, CCN1, DCDC2, TGM1, PRSS48, ANKRD65, POP4, C1D, SDF2L1, WNT9A, MRPL21, GDPD3, TMSB10, CASP6, BTBD19, TDRD7, CFAP47, SLC25A10, SDCCAG8, TRIM47, MANSC1, S1PR3, TUBGCP3, ZHX1, TNNC1, PRAG1, TNFRSF10A, COXFA4L3, CIMAP3, KANK4, AKTIP, DECR2, RBM19, JHY, RAB3IP, SPART, ENTREP1, APOBEC3C, MOXD1, SMS, QDPR, CTNNA1, C19orf47, HCAR2, PIP4K2A, CYP8B1, H4C1, FYB1, OVOL2, BIRC3, ZNG1E, BMI1, CDKN2D, PLCXD3, RFC4, H2BC18, IMPDH1, SRRT, CDK2, CDC20, SCML1, PHLDA3, BIN2, AHNAK, POC1A, TP63, CASP8, FKBP9, ACHE, ITPRID2, H4C15, FAH, TJP3, ECT2, STK17B, CCDC106, SENP5, CCDC32, SVOPL, TUBGCP5, CCDC141, EXO5, NUP210, PEX3, FOXP3, BIK, ASXL3, WNT11, ODAM, ARL11, ABCC3, TMSB4X, AMOTL1, DCAF6, DDX43, PRR5L, SEH1L, LGALS1, CYB5B, LHFPL5, YEATS4, PAK2, CHML, PLK5, GPAT3, VRK2, HTATIP2, ALDH4A1, ALDH5A1, OR51B5, FRMD6, PWP2, IAH1, SPPL2A, KLF6, NPL, SLC30A4, FLNC, NUDT19, C12orf60, HLA-G, GIN1, KCNJ5, CCDC150, KRT3, GUK1, KDM4D, SFT2D2, SRGAP1, PYROXD1, HSPA2, NOC3L, CDCA8, OOSP4B, AKT3, MGAT5, PPP1R14A, IGSF6, CDK2AP2, PDLIM1, TMED8, YDJC, KIF20A, PLEKHA2, PALM3, IARS2, SSH2, BAG2, MBOAT7, CYB5R3, MTRF1L, H2AC17, UNC93B1, CHMP1A, HUNK, MICAL2, ANK1, C4orf33, HSD17B7, CCDC137, CDV3, C11orf98, PLXNA2, PPP1R13L, TICAM1, PGBD4, EEF1A2, TK1, SUV39H1, DICER1, CMPK2, CCM2, UBE2F, LAMB4, TTC4, STAM, PLEKHF2, TMEM31, GAB2, NR1D2, TXNRD1, MITF, ZHX1-C8orf76, RPL7L1, MT-ND6, A3GALT2, HDAC10, ZBTB4, LARGE2, GCLM, PRXL2A, GAL3ST4, MTDH, SH2D4A, LAD1, CATSPERZ, FAM186A, PAX9, SUSD1, NPAS2, PSG5, BRCA2, JPH2, CMC2, S100A14, SGMS1, MYO19, HJURP, CASP2, CTNNA3, BMP8B, PET117, KLHL22, SMOC2, PPP1R1C, COLEC12, EFNB2, CTIF, SEPTIN8, SFN, FDXR, KRT7, F5, C11orf24, C4BPB, GTSE1, DEGS1, GM2A, PATJ, FAM114A2, CARD18, DCTPP1, PCYT2, MAGEA6, WBP4, MRPL40, MCM10, MACC1, SMPDL3A, MTMR7, KCNC3, TTC39A, H2BC12, RUBCNL, BAD, GSTO1, DUSP14, PAX8, A4GALT, METAP1, RNF144B, UBXN8, TMEM45B, CNN3, HHAT, LATS2, MARVELD2, CAMK1, RBPJL, CMTM7, FOXP4, ANKS1A, MRPL46, PTPN14, CFAP300, DEPDC1, CNGA4, UIMC1, RTF2, KRR1, NOP56, SP100, CASQ2, PILRB, BBS9, IL17RE, ZYX, TP53TG5, TFPI2, SGCE, MOCS1, INPP4B, SMIM10, TYW3, CCND1, RBCK1, LAMB3, PLLP, MFSD6L, PDE6H, ITGA3, ACTN1, TOPBP1, GPR87, ADI1, ANXA11, KIF3B, LIPC, SYNJ2BP-COX16, SPOPL, RASSF6, SGPP1, WNT6, SUN3, TRIM62, HMOX2, KCNH7, GPAM, TOR4A, NOP14, EPPK1, ZNF155, POGK, FES, C11orf65, ANXA7, DBF4B, NPFFR2, CLNK, OSR2, DDX27, COMTD1, FAM217A, DSG3, VAV1, SFXN4, KRT10, RAB8A, FBXL18, ARMCX4, CTDSPL, PRR22, SLC28A3, H3C12, LRRC24, RHOC, C12orf75, EGFR, ZFAT, TPK1, PLEKHG3, ASPH, IQCB1, SETBP1, MYO5B, CPNE1, MID1, PHOX2A, HOXC5, HCAR1, GPR183, PYGL, KIF13B, UBL4A, TBCA, SPMAP2L, SETD7, ETV7, PHLDB2, SYTL3, GLB1, FHOD1, FDPS, SPAG1, CAPN12, SLC35D1, DAPL1, HOXB4, KRT24, GALNT18, ELAPOR1, TCEAL9, SAMD4A, RIPPLY3, CLTB, LPIN1, ZNF783, ZNRF3, FASN, BMX, SETD4, GLRB, SLC61A1, FANCI, SLC7A8, SACK1B, CASP10, FEN1, FAM111B, GATA6, MRGBP, ATRIP, PSG2, HACD2, PPARA, ODAPH, WNT7B, EPB41L1, HS6ST2, FBXO5, MED21, BEST3, CCKBR, NF1, MEIOSIN, ERI1, BCL2L13, ATP2C2, ELF4, SAMD1, SLBP, LIMS1, AFAP1, SLFNL1, RASGRP2, PALM2AKAP2, CKLF, ADAM10, ERP27, SLC39A4, SERPINB2, APEH, ADH4, DIAPH3, NANP, IDS, PRR5-ARHGAP8, BTBD6, DHX37, MUC6, ZG16, FSAF1, PRPF18, TBX2, CRPPA, MARVELD3, MCAT, VILL, S100A13, ISOC1, MAB21L4, PRADC1, OR5P3, SLC9A7, POLH, IL32, CALB2, OTX1, HIRIP3, H2AC4, TNIP3, MELK, NIPAL1, CCDC34, TMEM79, NCALD, RHBDD1, C11orf16, VPS29, TOE1, SLC41A2, TRIM16, RAPGEF2, MAOA, H2AC13, TMEM191C, DUSP18, HOXB3, CDC42SE2, CISD1, CFAP57, NKAIN4, NUTM2G, PAG1, GJC2, MYL7, PHACTR2, CMTM2, OCLN, ARHGAP23, LRG1, CENPL, SYS1, TRIM29, ZNFX1, LRPAP1, SLC7A2, SIGLEC14, GPR18, HOXC13, MTMR1, ARMC3, SLC52A2, LPAR6, H2AX, LAMA5, SEPTIN1, TFDP1, BFSP1, MRPL27, EFNB1, OVCH2, ATP1A1, ECI2, DKK3, SERTAD4, GTSF1, EIF2AK4, POLR2L, FXYD3, CBLN2, AFAP1L2, DBF4, SYT16, ENTPD5, APPL2, P4HA3, GPR82, NENF, ACTN4, RB1, REEP3, LDLR, SHISA5, RANBP6, HNRNPDL, MTPN, CCDC92, CHRM5, TRPM6, GLIS3, NUDT8, KMT5A, NEK2, KLHL29, ANKRD44, DCDC2B, EZR, CBX6, GSDMD, ADGRL2, SYTL4, EMP2, EI24, CAVIN1, EPHA2, NPC2, ADGRF1, TM7SF3, GSR, TET2, SIRPB2, CIZ1, ZNF395, RNF207, TAOK3, PLXNB1, CCSER2, MAPK3, ZFY, SOX15, UGT1A6, PDXK, PDGFA, SLC15A5, CLN5, CAPN2, SPRTN, L1CAM, CDO1, PCNA, CTXND1, CFAP210, NMRK2, NCAPD2, H3C6, ARHGAP32, TBL1X, RPS6KB2, RUMY2, BEST1, HES2, TPD52, PSMB10, YTHDF1, SLC7A11, FBXO25, BLZF1, SMPD1, PC, DNAJC25-GNG10, VSTM5, ANXA2, TRIM66, CENPN, LAMB1, ABCA5, SHROOM2, LAPTM5, MAPK14, ADCY6, CDCA3, CMTM6, RERG, TMA7, ATP6V0E2, STK4, RAD51, MICB, UGT1A7, WNT5A, NCAPH, H2AC16, MMGT1, TNNT1, VARS1, SLCO3A1, ADGRF5, CLDN4, ZNF440, NXPH3, TTN, LY6E, ZDHHC12, LRFN1, PRTFDC1, MPZL3, MYH9, IQCJ-SCHIP1, FKBP1A, SLC20A2, OSGIN1, CEP57L1, SLC11A2, DHTKD1, COL10A1, NHERF2, PLP2, MYOF, NECTIN1, P2RX6, EPSTI1, IL23R, KANK2, PKNOX1, ABLIM3, LHX2, SEMA6D, RALBP1, EMB, SLC6A4, COL4A2, DTYMK, SPRED2, EMILIN2, ZNF468, CADM1, PIGBOS1, RPS26, SNAP29, TRADD, HOXB7, TEAD1, TIPRL, PIDD1, ACAT1, SPTLC3, ABCG2, PAK6, TYMP, MYEOV, TMEM9B, LMX1B, ATP6V1E1, PLCXD2, PLEKHA6, PYCR1, NBEAL2, YY2, ZFP57, TTLL3, MSI2, H2BC26, MRPL23, UBASH3B, C9orf40, AOPEP, RUMY4, BFSP2, COMMD3, PRAMEF18, ANAPC13, FADS1, UPK1B, XPC, BOK, PPME1, TRABD2A, TMPRSS7, MS4A3, FRK, PLXNA1, ARHGEF18, FOXM1, FUT4, BORCS8, ODC1, KRT9, JUP, SLC44A2, QPRT, ARPIN, LAMC1, CASP7, KCNK1, SLC25A24, NME9, TBC1D12, ANP32B, SYNE1, P2RX4, SAC3D1, YWHAH, CDC42BPA, SLC5A6, RARS1, SVIP, CCSER1, PAXX, DYNLL2, H4C4, KLF5, BMAL2, HSPB3, KPNA1, ZNF620, PVR, ISG15, TUFT1, CLDN3, MROH2A, MYLK, NYNRIN, NAALAD2, BCAT2, PRLR, TSPAN15, NDFIP2, BCAT1, CLDN7, DNAJC6, PTPMT1, TGM2, KIAA1586, APOBEC3H, ASTE1, PTN, PTGES, SELENOI, RAB35, MKNK1, EPCAM, ABCD1, MPDZ, MYH14, DOCK9, PPFIBP2, SLC1A3, PKMYT1, HAND1, RAB17, PRSS51, ENO4, ANXA3, ATF7, PRDX4, LIF, IKZF1, GLTPD2, FUCA2, CARS2, NUSAP1, FNDC3B, DENND3, RAC2, MFHAS1, PGCKA1, DNAJC15, RYK, PLCD3, ARHGAP27, SPTAN1, ME1, STK3, TOP2A, VWCE, RP2, LACC1, AJUBA, LAYN, SLC25A19, RPP25, STK24, CAND2, TAF1B, AP2A2, DDB2, PABPC4, NSG1, RHBDF2, ACSL1, PXN, WARS2, ITGA6, HYLS1, TCF7L1, LOXL2, SMIM10L1, LPCAT2, MSH3, P4HTM, RAB27A, RASSF2, MUC16, VSTM2L, PTER, DCAF1, COL1A2, ITIH5, ADM5, UNC13D, TMOD3, PDSS1, LSS, CCNYL1, MRPL24, ACOD1, KAT14, CISD3, STEAP1B, EXOC6, TAGLN, OSBPL6, LIMA1, TMEM269, SERPIND1, POMGNT1, RIPOR1, LTBR, PRSS22, UTS2, SNRPG, NFATC2, ANKRD49, SPIDR, WDR76, SHTN1, FXYD5, MET, NCAPG, SLC29A2, CDC42EP5, SMAD3, AP1S1, KHDC1, WWC1, SMIM1, EPHA3, FRS2, TEX35, VANGL1, MYBL2, FADS2, SYT5, SLC6A19, R3HCC1, CARD11, FEZ2, PTPRM, H4C5, GATA2, ITSN1, PGAP1, CLDN23, CKM, TMEM200B, SFXN2, EID2, FDXACB1, SOD3, CLDN6, TACSTD2, NEDD9, GRK6, MYADM, CD2AP, PPARG, IRAK2, SLC15A2, NCAPH2, NLGN4Y, HEPHL1, BAZ1A, TMEM175, TRAF3IP3, LMBRD1, ARV1, DPP7, AKIP1, RIOX2, CHRNB1, LCAT, RFX7, ELF1, MTFR2, EVI2A, GMPR, PRPH2, NAP1L5, ZNF433, RLIG1, PTPRF, PURA, KLK7, MORC4, LSM2, CFAP54, NRSN2, PDZK1, THEM4, KANK1, VAMP8, CALM1, OR5H14, NCF2, MESP2, NTF4, UEVLD, FGD3, SDK1, SHROOM3, HPRT1, JDP2, GRAMD2A, LPXN, NABP1, TRIP13, HIVEP3, LIPG, CRB3, TNFRSF10C, H1-0, PRSS12, PPA2, ARHGAP21, H2AC11, PTPRU, USP40, METTL27, LIG4, TPD52L1, PIEZO1, ANKRD33B, PTGR1, ALG1L2, PDE12, PLK3, SERPINB8, CRIP1, MYO6, CYP3A7, PRSS16, SIL1, SMC1B
